Paper: PMC8187872
Gene lists read by software from the paper's tables and supplementary files (Rummagene). Names were converted to human gene symbols, whatever the organism studied; row order is not kept.

Column: Table_2.docx-0-gene_id
Caption: (adjusted p-value < 0.05 and absolute Log2-fold change > 1.5) ( Figure 1F and **Supplementary Table 2**)  METTL18-related differential expressed Genes  Click here for additional data file
Genes (40): RBP4 CLU FGA GC CYP2E1 FTL FGG SERPINA1 VTN EEF1A1 APOH A2M FGB FN1 AMBP TF APOA2 HRG GLUL HPX ACTB SERPING1 APOB HP EPHX1 APOA1 TTR APOC3 IGF2 SERPINC1 B2M AGT C3 APOC1 ORM1 AHSG ALB APOE ALDOB KNG1

Column: Table_2.docx-0-gene_name
Caption: (adjusted p-value < 0.05 and absolute Log2-fold change > 1.5) ( Figure 1F and **Supplementary Table 2**)  METTL18-related differential expressed Genes  Click here for additional data file
Genes (49): APOE A2M MT-ND5 FGA MT-ATP6 EEF1A1 SERPINA1 SERPING1 AGT ACTB FN1 FTL MT-ND2 KNG1 APOC1 AHSG CYP2E1 TTR APOH HP FGB SERPINC1 MT-ND1 MT-ND4 ORM1 GLUL FGG MT-CO3 MT-CO1 ALB B2M GC CLU IGF2 APOC3 EPHX1 APOA1 VTN C3 APOA2 HPX MT-CYB TF MT-CO2 HRG RBP4 AMBP APOB ALDOB

Column: Table_4.docx-0-node1
Caption: clusters of hub genes were chosen from PPI network ( Supplementary Figures 1A–D ; **Supplementary Table 4**)  The METTL18 protein to protein interactions  Click here for additional data file
Genes (30): MT1G LYPD2 SAA1 FGF20 CCKBR CEACAM7 TRH BMP7 EYA1 CRHR1 GAD2 PRSS1 NPHS1 HTR2C GHRH GP2 SERPINB4 CHRM2 CEACAM5 COLEC10 CASP14 RXFP4 CXCL5 GGT6 FCN2 COL2A1 SNAP91 TAC1 PAK5 COL25A1

Column: Table_4.docx-0-node2
Caption: clusters of hub genes were chosen from PPI network ( Supplementary Figures 1A–D ; **Supplementary Table 4**)  The METTL18 protein to protein interactions  Click here for additional data file
Genes (28): SYT9 CXCL5 SIX2 CEACAM7 SERPINB3 HTR2C CHRM2 TRH GHRH BMP10 TAC1 PROK1 CEACAM5 PRSS21 KIRREL2 KRT1 SPRR2A COL2A1 FCN3 GAD2 GLS2 MT1H PAK3 SST NPHS2 FCN2 COL9A2 FGF4
